Gene lists read by software from the paper's tables and supplementary files (Rummagene). Names were converted to human gene symbols, whatever the organism studied; row order is not kept.

Genes (8): C2, C3, C4A, C5, C6, C7, HMX1, RLN2
Column: fpubh-09-700811.nxml--Unnamed_0
Caption: The indicators considered in the present study are shown in **Table 1**  Indicators, definitions, and coding*C1C2C3C4C5C6C7C8H1H2H3H6H7

Paper: PMC8526533
